Source: Rummagene, which extracts columns of genes from supplementary tables. Genes are given as human symbols even where the study used another organism, and not in the table's order.

Genes (991): STAG2 BIN1 NOP58 PTPA NUDC TPM2 DDX21 HEXB ITPR3 RAB35 MIF EFNB1 ANXA7 BLVRB UCHL1 HARS1 RIPK1 WASF2 ARK2N AP1G1 AP1B1 CDC37 NEDD8 SFXN3 PFDN6 LARP4 PSMD5 NENF WDR4 TMCO1 PPP1R12A PRMT1 NUTF2 CRKL RAB10 GGCT PPP1R2 RAP1B OAT PPM1G XRCC5 MAP1B PHB2 USP9X XPO7 TRA2A AMPD2 PHB1 UGDH EEF1B2 MTREX PAIP1 PGAM5 DDX3X GMDS ALDH18A1 MMP14 CDC42 DSC1 FHL1 PRPF19 RAPH1 PRDX5 AP3B1 MTCH1 APMAP LRP1 ILF3 CEP55 VAMP7 ACAP2 DDB1 CLIC4 NAGK LUZP1 INF2 CLU ZFR PAK2 EMD PRG4 KPRP CENPF NUP98 YKT6 SMAP1 ARPC5 RBM14 NCEH1 PODXL MCM4 FLNA EHD1 SPAG9 LIMA1 CERS2 ROCK2 CSRP2 XPO5 EBP TLN1 SLC30A1 CDK4 AIFM1 PRDX6 TUFM ZNF66 B3GALT4 STK38 SBDS SF3B6 VPS35 OTUB1 U2AF1 GSK3B PIGK NOP56 SMC4 CCN6 RTN4 SPART PRDX1 ATG3 NSUN2 PTK7 TOP1 EIF3B ACTN4 ARPC3 CDC73 TPX2 DCTN2 MYO1E EIF3F EIF2A EEF1A1 IDE RTRAF RAB5A DYSF CMBL GSTK1 ADH5 IKBKG MOB1B CHERP GLOD4 ETFA IGBP1 TNPO3 ADD2 ANXA11 ACTN1 ELAVL1 STK10 UBE3C PGP ABCF3 SRRM2 HEBP1 FMNL1 PDIA4 POLDIP3 CRTAP PSME2 IFIT3 TIMM44 COTL1 ACAD9 RFC2 RPSA2 ERP44 MT-CO2 NPC1 AP3S1 CDV3 RAP1GDS1 PRAF2 P4HA2 MCCC1 EIF3H MCM7 PFDN2 EIF3A TACC3 RHOC UBXN7 FKBP4 PDYN RPN2 G3BP1 C6orf58 UMPS NPM1 CNP MT-CYB TBL2 NSF BCAP31 PLOD1 MRI1 RAP2C HNRNPD CISD2 RAB14 ABCB7 SF3B2 BCAR1 G3BP2 RAN CNDP2 TRIM28 AP2S1 LMNB1 VAT1 CPT1A ARCN1 THOC2 SRSF4 HPRT1 SCP2 NUP88 PRKDC ROCK1 CYRIB BCAT1 CDC42EP1 CIP2A BAX U2AF2 FOXP4 RAB7A AP2A1 REEP5 XRN2 BUB3 SFXN1 GSTM3 RAI14 COPA SPAG1 EIF3E STAT1 PGM1 GRIN1 PDCD6 OPA1 NFIX PRDX3 UBR5 FHL2 TLN2 DDX1 DHFR FAF1 RO60 PHGDH GBF1 IPO7 PLOD2 UBE2M JAG1 CSRP1 AP2M1 DCLK1 CAPG PCCA POLR1G EPHA2 RRBP1 PLEC EEF2 HIP1 POSTN HDDC2 SNX18 TRIR PPIA PSMD4 GET3 ARL6IP5 ACOT2 NOC2L PURB ZYX ACTA1 LSG1 HADHB PREP VCL CELF1 RUFY1 SRPRA SND1 OCRL PRPF3 BASP1 EGFR GNAI1 PBK ABCF1 STK24 FADS3 PPP1CA FUBP1 PSME3 PSMD7 UFC1 ARF5 KIF1B KIF5B SDHA UBXN1 TRIO DLD TNS3 APEX1 ACOT7 SGPL1 RPN1 AHCY SCD COPG2 ACAA1 EWSR1 AJAP1 FDPS RAB6A SPCS2 OLA1 RTF2 BPNT1 PPP6R3 SIN3A ACSL4 SRP72 POLR2B ILF2 CAV1 RAB18 RAD50 PPP1R3A YAP1 MAP2 HNRNPF NAA50 TACC1 SCRIB TANC1 EPS8 CNN3 OGT RELCH PGM2 SYK STAT3 UPP1 PDS5B CNN2 MBOAT7 CSDE1 PUF60 DSG2 AIMP1 POLR2A ABCD3 NUMA1 EEF1D PPIL1 RBMS1 CRIP2 SAR1A FOXK1 FAS SRRM1 PMM2 EIF3L RTCB WDR18 ILK UBE2Z LZIC RCN1 DNM2 EEA1 EIF3D ASAP1 FLNC MCM6 TPP2 UBE2N BOLA2 CD44 STRAP HGS ASNS GBP2 IPO4 BAG2 DBR1 RCC1 GFPT1 GNAQ SF3A3 RRAS PML POLR1C STAU1 ACOT9 RAB21 STT3A WDR43 LIMD1 HDAC6 ABCF2 CARM1 RBM3 HMOX2 EHD2 SMU1 EEF1G AP2B1 HACD2 CD81 KIFBP NCLN FLOT2 DUT ADAR SRC TPMT CBX3 RIC8A GNL3 PA2G4 EIF3M EIF3C HIP1R SYAP1 SF3B1 LMF2 RALY VAPA STIP1 HSDL2 BAG6 ARPC2 NSDHL MYO9B RP2 HUWE1 MTPN SRSF3 MTCH2 TAF15 ARL8B RBM39 SCFD1 GALK1 DDAH1 COPS6 UCHL5 SLC25A10 GBP1 RBBP6 DNM1L MSH6 FRS2 DPP9 TYRP1 RAC1 ELOC PSMD1 PPME1 CSN3 AP3M1 PGM3 DPP3 CAPZB DUS3L CDC5L RTCA TJP2 HNRNPC POLR1E PAK4 HADHA COPB1 SAP18 AP1M1 PRAME PPP2R1A ACTB PRPS1 SMC1A GNA11 UQCRC2 NOMO3 HNRNPR RDH11 PRDX4 FMR1 LDHB PEBP1 XDH TXNL1 PDIA3 CPNE3 COPG1 CRYAB FAF2 PPP1CB TWF1 WDR26 SAE1 VDAC2 CTBP1 ALDOA NKAP RBP2 PSIP1 PIGT SRRT RBBP7 NME2 WDR44 HSPB1 PSMD6 HNRNPU PCBP1 IGF2R ARF4 ATP5PD PABPC4 RBM4B MYL6 ABCE1 MAT2B LARP1 GTF2I SF3A2 P4HA1 BROX CBX5 DDX46 PGK1 PCCB FUBP3 VBP1 WDR82 STX7 DOCK7 CCNB1 GOPC IPO9 HNRNPM NR3C1 NEK7 G6PD TRIP10 MYO1C RRM1 FLII MAP4 ALYREF U2SURP RBMX GYS1 HERC4 FABP5 MATR3 RPL14 HMGB1 BCAT2 MGST1 CAP2 TPR SACM1L SART3 SPTBN1 WDR3 GLIPR2 MYH10 P3H1 CSE1L CSN2 AP2A2 SNTB2 GNAI3 KRT86 NNMT DLG1 TPM1 ACSL3 CLIC1 PPP1R13L SEC63 NRDC RP9 GSDMD HDGF MCAM ELOB MAVS LMCD1 P4HB TIMM50 AIP PYGL ACAT1 PSMD9 USO1 UBA3 NMD3 COPS4 PEF1 NONO SEC13 UBA6 DHX15 ACACA RAB8A CLINT1 MBP ARF3 SLK MVP SNX1 PDE1C ARPC4 RBM25 NASP PLCB3 SSRP1 WDR1 PCBP2 MPZL1 TNPO1 WDFY1 RAB3B PFDN5 PTBP3 FKBP8 IMPA2 BID CUL4B PHF6 PSMD3 NCOR2 DHX29 ACLY PDS5A SRSF6 NMT1 PPP5C MYH9 GIPC1 FHL3 RAB1B TTC1 ECI2 XRCC6 UQCRC1 FGF2 RAB32 NCBP1 DPM1 PDIA6 SHC1 HCFC1 RHOA COPE LDHA PTBP1 FSCN1 EIF1B CAND1 ESYT1 CPVL UBR4 DDR2 FUS SLC1A4 KIF4A GRHPR IFIT2 HLA-C TJAP1 UPF1 LSS ZMPSTE24 LTV1 ETHE1 NAT10 MSH2 ABI1 SMC3 RAB1A ERBIN CDS2 PARP1 RAB2A RAB5C PARP4 RBM5 NOSIP AGPS MYOF VPS4B PGAM2 GMPPB TOP2A PDCD5 GSTO1 ISG15 ADRM1 CALU EIF3K ARL3 PARVA ARF6 SYNC PALLD ATG9A HSPA9 TSR1 PYGB RALA ACTG1 ANXA2 DRG1 PSMF1 CDK5 LMAN1 SYNE2 TSPO RACK1 CBS TBCB KYAT3 UBA1 SF3B3 DDX27 IST1 SPECC1L CDK1 DDX5 CCAR2 PABPC1 DBNL DENR DCD NCOA7 LLPH XPOT DHCR7 HINT1 KANK2 CTSA ATP5PO ANXA4 RRAGA NAA15 HBS1L BAZ1B COPZ1 ANXA3 LBR SQOR TUFT1 PON2 SAFB DDOST PMPCB COPB2 MYLK HNRNPL DRG2 ASPH RAB13 KPNB1 SVIL BTAF1 PLOD3 MYL9 LMNA TMX3 HSD17B10 SUPT5H RGS11 SF3B5 PRPF31 CKAP5 NAA10 DAD1 SNX12 UAP1 OGA DAB2 HK1 TRIOBP BCAP29 NQO1 CPNE1 HM13 KTN1 NAMPT VTA1 SAR1B PCNA CALM1 IPO5 PAWR CCDC6 PLCG1 EIF3J YLPM1 DDX50 EDC4 EIF3I AIMP2 RRAGC FLOT1 CALD1 PGS1 EFHD2 CHD4 NDRG3 MTA2 RHOG NSA2 KLC1 ABCD2 CLPP LPP SOAT1 EBNA1BP2 EHD4 SF3A1 ADNP RAP1A CKAP4 TRIP12 GRSF1 FHOD1 MYG1 TPT1 UBE2I DDX6 DDX17 AXL TBCD PPP6R1 CAP1 VDAC3 AFAP1 RASA1 CBR1 TECR FXR1 MCM5 MICU3 TACC2 XPO1 MAGT1 SGTA SMC2 CCAR1 PRDX2 SPCS3 GNAI2 GANAB TKT TXNRD1 MCM3 SNX2 DCTN1 SNX6 TRIP6 DSG1 TIAL1 ARL1 NUP93 TFRC GFM1 TRMT1 RCC2 SRPRB NEXN ERO1A DAG1 SORBS3 RHEB TPM4 VASP TRAP1 S100A6 HYOU1 ANXA6 DNMT1 CD2AP TSN ALDOC WDR62 ELMO2 SEPTIN2 EHBP1 VAPB PIGS TIPRL ENSA EIF3G SAV1 PSMD2 PVR TWF2 TFG SON UTRN API5 AHSA1 H2AX BOP1 PPP4R1 PHPT1 GPD2 ANLN XRCC1 FLNB PARK7 RRAS2 FADS2 MCTS1 PSME1 MAPK1 CALR NME1 DEK SPECC1 HDAC1 LASP1 PFDN1 PTPRK UFL1 TXLNG DHX9 ANXA1 NUFIP2 HDAC2 PKN2 TXLNA ERP29 SKP1 GLRX3 TOP2B STT3B RRP12 RBM12 SFPQ BAG3 MBNL2 ECPAS FEN1 THOP1 STAM MCM2 FTO OXSR1 GCN1 TMX1 PUM1 AUP1 PLIN3 CUL1 NCOA5 ANXA5 PMVK GRB2 SRP68 CCT6A KHSRP MCMBP ERAP1 HK2 HACD3 PSMD8 TRAPPC14 SNX3 RFC4 SNX27 RTN3
Column: 12964_2026_2943_MOESM16_ESM.xlsx-SFM-Gene

Genes (984): JAG1 STRAP GSTK1 PRPF3 MTCH1 MAPK1 RRAS2 U2AF1 PARP1 RP9 ASAP1 NAGK PGAM5 GOPC BAX BROX TBCB UBA6 SRRT NNMT RAB10 XRCC6 SNX1 DDAH1 PPP6R1 PMVK PSMD9 NAA50 NAMPT TRAP1 RCN1 SLC30A1 SNX2 AHSA1 TIAL1 EIF3C RALB RAI14 SPAG9 TWF2 TUFM EEF1A1 MSH6 NAA15 CRYAB ARL8B EIF3G C6orf58 LSG1 RPL14 FHL2 NCOR2 LBR RBMS1 PPP4R1 TRA2A AFAP1 MAT2B YAP1 ILF2 DSG2 SF3B5 FLII GRHPR SNX3 HM13 OCRL TPM1 HIP1R LMF2 SRPRA PARVA AP3M1 ANXA4 RAB7A MYO1C GBP2 GSK3B ACAA1 SEC63 GFM1 FUBP3 PRPF19 ABCD3 CALD1 NCBP1 KHSRP MYO1E LLPH UQCRC2 EIF3B FHOD1 SCP2 DNMT1 SON TPT1 ACTG1 RPSA2 ACACA GSDMD SOAT1 RBM12 NDRG3 AUP1 PA2G4 TNS3 PODXL RTF2 RBBP7 BASP1 PHB1 UAP1 G3BP2 ANXA5 MAGT1 PGM2 PREP GPD2 RAB21 MYH10 ABI1 HK1 PRKDC XDH KTN1 DLD HSD17B10 COPB2 LARP4 COPG2 KRT86 NCLN DDX50 SFXN3 CDK4 GNAI1 PRAF2 RAPH1 NUP98 KPNB1 ELAVL1 VASP HNRNPC LMCD1 UBXN1 PRPS1 AP2M1 RAB35 NRDC PLIN3 TAF15 LPP AP2B1 TJP2 DDOST CAP1 PDIA6 STK38 NSF DAB2 WDR1 TRIOBP RAD50 TMX1 XRCC1 PFDN2 SNX18 SF3B6 GSTM3 LTV1 SRPRB CRTAP RBM39 ARPC3 ATP5PO SAFB PLEC PURB NOP56 UPP1 PABPC1 RTN4 KLC1 UBE2N ARPC4 CD44 AMPD2 MVP GGCT RBM3 GSTO1 PPP5C MGST1 DUS3L KYAT3 GTF2I CSN3 NUDC RAB6A TIMM50 DOCK7 S100A6 PDE1C CLU CBX5 PML TXLNA PALLD ERP29 DPP9 ARF6 RHOA DCTN2 TRIP12 PEF1 PRDX4 COPZ1 ETHE1 COPS4 CCT6A CMBL G3BP1 SGTA TIMM44 RAB13 ALDOC ARF3 NME1 TMCO1 AP3B1 UCHL5 PIGK PLOD3 DHX9 P3H1 SPCS2 RAB2A WDR82 GNAI3 CPT1A TPM2 ERAP1 APMAP PFDN6 MT-CO2 ANLN SMC1A ARL3 PAWR PSME1 YLPM1 PCBP2 PVR MYOF NSUN2 MSH2 SF3B1 IGBP1 RRAS NKAP RAB1A KPRP MCMBP CPNE1 CSE1L PAK2 EIF3E TANC1 IPO9 CRKL SIN3A HARS1 PDIA4 HUWE1 HLA-C BCAP29 SFPQ PDIA3 RRAGA OTUB1 LASP1 WASF2 RFC2 RAP1GDS1 TXNL1 AP3S1 PTPA ARPC5 MTPN NFIX ASPH DAD1 TSR1 ERO1A LSS UBR5 RAB18 CELF1 HIP1 COPE DDX5 RGS11 SYK KANK2 CKAP4 ACOT2 PPP1R2 ACAT1 DBNL USO1 PPP1CA POLDIP3 SMC4 PRDX1 RELCH SGPL1 LMNB1 SMAP1 ASNS HSDL2 FKBP4 ABCB7 UPF1 ZMPSTE24 BPNT1 AIFM1 PSMD7 RALA ROCK2 NEDD8 NPM1 EMD MYL9 RAN GLOD4 UQCRC1 ACTN1 STAT1 PKN2 PPIA ACOT7 MAP1B LUZP1 DDX21 CHD4 DDX17 EPS8 SVIL SCRIB DDX3X NUFIP2 TRIR ADD2 FLNC PRPF31 RFC4 RRAGC PGS1 MMP14 PHF6 CCDC6 MYLK HADHA DDX1 MBNL2 POLR1G TRIM28 TRIP6 ANXA3 CNN3 USP9X PGP DEK PMPCB SPECC1 DHX29 GNAQ ZYX HACD2 CEP55 CUL1 RALY BAG6 RBM5 CAPG PPM1G PARK7 OXSR1 CDK5 SMC2 STAT3 FAF1 STAG2 SACM1L EEF1B2 SMC3 KIF1B EFHD2 DNM1L NSDHL CENPF VAMP7 RAB8A EEF1D TTC1 SMU1 RPN1 B3GALT4 THOC2 CSDE1 NSA2 DHFR FKBP8 SF3B2 EEA1 RBMX BAZ1B TRMT1 ADNP EHD4 PPP1R3A BCAT1 DLG1 SPECC1L PPP1R13L SYNE2 EPHA2 UBE3C HNRNPR WDFY1 AGPS OLA1 TFRC CSRP2 EIF3J EIF2A MOB1B ELOB DDX27 ACTA1 CNN2 PSMD8 OGA TKT RHEB HEBP1 MBP DPM1 VCL PUM1 RAB3B UGDH HK2 NOSIP IDE RAP1B UFC1 CCAR1 CKAP5 TACC1 RBM25 P4HA2 XPO1 PHPT1 ARK2N COPA CISD2 FMNL1 XPO5 HACD3 ANXA11 VAPB UMPS MIF CCNB1 BLVRB HDAC2 GBP1 PPP6R3 RAB14 ACOT9 PON2 ILK SAP18 CDC73 DRG1 LDHB FDPS PSME2 RAC1 MCAM PSME3 EEF1G GLRX3 ALDH18A1 SNX27 TRIP10 CTSA TPM4 GNA11 LRP1 FXR1 PGM1 DDX46 YKT6 GYS1 RRP12 MAP4 RP2 RRBP1 PSMD5 MCCC1 ARF4 SFXN1 DDR2 TPX2 PLCG1 ZFR FLNA PDCD5 SRRM2 ATG3 GNL3 NR3C1 PCCA FAF2 MCTS1 IFIT2 HADHB VDAC2 VPS35 KIF4A GRIN1 RTRAF PRAME AJAP1 SUPT5H RPN2 OPA1 TBL2 ATP5PD BUB3 SCFD1 ARL1 PDYN GANAB STAU1 HGS SAR1B NCOA7 PRDX3 PTBP3 HNRNPF LZIC MTCH2 SQOR PGM3 PRG4 SLC25A10 FGF2 SYNC GRSF1 DENR FLOT1 ALDOA CLIC1 POLR1C MCM3 NMD3 TECR MRI1 DCD THOP1 CLINT1 PABPC4 WDR62 BIN1 MT-CYB CNP ABCE1 ILF3 GMDS PIGT ABCF2 PARP4 EIF3K ECI2 HERC4 BID GBF1 TSN PCBP1 SF3A3 DDX6 SAR1A NENF AP2S1 SPART DUT FADS3 H2AX RAB5C ACTB PTK7 PIGS XPO7 UBXN7 COTL1 XRN2 VAPA ANXA2 FHL3 ELMO2 TSPO EIF3F MYG1 CCN6 CDC42 CALR TXLNG COPS6 CAND1 UBA1 GALK1 NONO RCC1 RTN3 STT3B UBE2Z HDAC6 GET3 FMR1 LIMA1 MCM7 HINT1 EBP HEXB SLK STAM KIF5B CDS2 RAP1A P4HA1 ENSA TUFT1 SF3A2 XRCC5 BOLA2 MATR3 BCAP31 ARCN1 ACLY HCFC1 PTBP1 UCHL1 ECPAS AIP CALU SRSF6 BCAT2 NCEH1 MYH9 VAT1 PAK4 EIF3D SKP1 SART3 NOMO3 DRG2 CDC37 PHB2 NOP58 CAV1 PLOD2 ADH5 RCC2 RBM14 DSG1 GMPPB ABCF1 SRC ZNF66 AIMP2 NUTF2 HMGB1 SND1 SPCS3 ABCF3 DYSF SRSF3 TYRP1 SEC13 PRDX2 TWF1 IMPA2 PCCB RDH11 PLOD1 CD81 CHERP HSPA9 AP1M1 FOXK1 RAB32 AP1B1 BAG3 GLIPR2 API5 TLN1 EHD2 UBA3 ARL6IP5 ISG15 LDHA SRRM1 POLR2A POLR1E ABCD2 MTREX RUFY1 STX7 BAG2 SPAG1 AP2A2 EFNB1 DNM2 SYAP1 DHX15 FLOT2 SDHA ACAP2 PDS5B TPR FSCN1 SRSF4 ROCK1 CCAR2 APEX1 PGAM2 AP2A1 XPOT VBP1 DCTN1 WDR43 ITPR3 DCLK1 RAP2C CPNE3 PCNA PSMD2 PPME1 CDV3 PPP1CB VDAC3 OGT PDS5A REEP5 ACSL3 CNDP2 SF3A1 NAT10 ACTN4 AIMP1 MPZL1 FLNB PYGL CLIC4 RAB1B ESYT1 ETFA RRM1 SRP72 RBP2 MAP2 NEXN BCAR1 IKBKG HNRNPM PLCB3 HDGF HBS1L POLR2B MCM6 RIPK1 CAP2 STIP1 CIP2A SNX6 TNPO3 PBK TXNRD1 PMM2 FAS PFDN5 UTRN MCM4 LMNA G6PD ATG9A INF2 CTBP1 PRDX5 ANXA1 DAG1 WDR26 TFG DDB1 IPO7 TRIO MYO9B RASA1 PEBP1 NCOA5 WDR18 PFDN1 CBR1 TLN2 RAB5A EIF1B HDDC2 MCM5 PSMD3 CDK1 DSC1 ADAR PRMT1 CDC5L PTPRK ELOC DBR1 BTAF1 CARM1 SF3B3 MCM2 NOC2L EIF3L CLPP LIMD1 SBDS EIF3I SAV1 PSMF1 CPVL LMAN1 ERP44 MAVS IGF2R IST1 HNRNPU PRDX6 ARPC2 FUS GCN1 CUL4B PHGDH RBM4B SRP68 CYRIB TRAPPC14 PGK1 CSRP1 ANXA6 NAA10 ARF5 TPP2 AHCY FTO HNRNPD LARP1 NME2 RTCA U2SURP NUMA1 OAT STK10 EDC4 MYL6 SNX12 VTA1 EIF3H CD2AP EIF3M SORBS3 STT3A FEN1 GIPC1 CBS HMOX2 FADS2 PYGB RHOG COPB1 CRIP2 DHCR7 SCD P4HB HDAC1 PPIL1 IFIT3 CSN2 UFL1 EIF3A PSMD1 EEF2 RBBP6 NEK7 NMT1 PPP1R12A TOP1 IPO4 TOP2A RHOC STK24 AXL PSIP1 PUF60 FHL1 AP1G1 HSPB1 COPG1 ACSL4 CAPZB WDR4 PSMD6 EHBP1 EGFR SHC1 HPRT1 FRS2 TMX3 GFPT1 RIC8A MTA2 BOP1 RTCB EHD1 POSTN NASP U2AF2 CALM1 GNAI2 SNTB2 TNPO1 TOP2B MICU3 SAE1 DPP3 TACC2 PPP2R1A SPTBN1 SLC1A4 CERS2 GRB2 HYOU1 ERBIN EBNA1BP2 UBE2M TBCD NUP93 RO60 SSRP1 ANXA7 TIPRL WDR44 RACK1 IPO5 ALYREF CDC42EP1 NQO1 CBX3 MBOAT7 FOXP4 TPMT ADRM1 UBE2I FUBP1 EWSR1 VPS4B PSMD4 HNRNPL TJAP1 PAIP1 ACAD9 PDCD6
Column: 12964_2026_2943_MOESM16_ESM.xlsx-bFGF-induced-Gene

Paper: PMC13393275
